Source: Rummagene, which extracts columns of genes from supplementary tables. Genes are given as human symbols even where the study used another organism, and not in the table's order.

Genes (8): MREG PMEL PTGIR RASEF SLC6A15 TTN TYR TYRP1
Column: 12864_2014_Article_6450.nxml--Gene_symbol
Caption: [2] and identified 9 genes with consistent expression changes in the two species (Table **1**)  Genes that were differentially expressed with respect to dichromatism in both Nothobranchius and Midas cichlidsTYRP1TYRPMELSLC6A15PTGIRRASEFMREGTTNBTTN

Paper: PMC4168119
